Paper: PMC12561356
Source: Rummagene, which extracts columns of genes from supplementary tables. Genes are given as human symbols even where the study used another organism, and not in the table's order.

Column: ADVS-12-e03603-s002.pdf-12-ADM
Genes (5): GAPDH AKT1 FASN G6PC1 PCK2

Column: ADVS-12-e03603-s002.pdf-14-CaM
Genes (6): AKT1 FASN G6PC1 GAPDH PCK2 ADM

Column: ADVS-12-e03603-s002.pdf-18-Unnamed_0
Genes (5): JUN ADM MAPK8 CALM3 MECP2

Column: ADVS-12-e03603-s002.pdf-21-Unnamed_0
Genes (6): NONO ADM JUN GAPDH UCP1 MECP2
